Gene lists read by software from the paper's tables and supplementary files (Rummagene). Names were converted to human gene symbols, whatever the organism studied; row order is not kept.

Genes (1737): AAAS ABCA2 ABCA3 ABCA5 ABCA7 ABCB6 ABCB9 ABCC8 ABCG1 ABCG4 ABHD1 ABHD10 ABHD3 ABHD4 ABHD8 ABI3 ABO ABR ABRACL ACAD11 ACADSB ACAN ACAP1 ACAP3 ACD ACER1 ACHE ACOT8 ACOX2 ACP3 ACP5 ACP6 ACP7 ACSF2 ACSL1 ACTA1 ACTG2 ACTN3 ACTN4 ACTR3B ACTR6 ACVR1B ACVRL1 ACY3 ADAD2 ADAM11 ADAM17 ADAM8 ADAMTS14 ADAMTS2 ADAMTS7 ADAMTSL4 ADAMTSL5 ADCY4 ADCYAP1 ADCYAP1R1 ADGRB1 ADGRD2 ADGRG1 ADPGK ADRA1A ADRA1B ADRA2A ADRA2C AEBP1 AFF1 AGAP2 AGRP AGT AGTPBP1 AIFM3 AIP AIRE AK8 AKAP17A AKAP8L AKIP1 AKR1C1 AKT1 ALCAM ALDH3A1 ALDH3B2 ALDH4A1 ALDOC ALG2 ALOX12B ALOX15B ALOX5 ALPL AMDHD2 AMIGO3 AMPD2 AMPD3 AMZ2 ANAPC16 ANGPT4 ANKK1 ANKMY2 ANKRD13B ANKRD23 ANKRD24 ANKRD33 ANKRD39 ANKRD40 ANKRD65 ANKS3 ANO5 ANP32E ANTXR1 APBB2 APLP2 APMAP APOBEC2 APOE APOL2 APOL3 APPL2 ARAP3 ARG2 ARHGAP44 ARHGDIB ARHGEF15 ARHGEF3 ARID3A ARID5B ARL16 ARL4D ARL6 ARL6IP4 ARPP19 ARRB2 ARTN ASAP1 ASB18 ASB8 ASB9 ASCL1 ASCL2 ASGR2 ASIC3 ASIC4 ASIP ASPDH ASPG ASPNAT ASPSCR1 ASRGL1 ATAT1 ATG9B ATP2A1 ATP2A3 ATP4B ATP5MGL ATP6V1A ATP8A1 ATRNL1 B3GALT4 B4GALNT4 BACE2 BAHCC1 BAIAP2 BBX BEND6 BEST2 BEST3 BFAR BGN BHLHE40 BHLHE41 BIRC7 BLK BLOC1S5 BMP5 BMPER BNIP3L BORCS8-MEF2B BPIFA3 BPIFB1 BPIFB2 BPIFB3 BPIFB6 BPIFC BRICD5 BTBD8 BTG3 C14orf132 C14orf180 C16orf86 C1QA C1QB C1QC C1QL1 C1QTNF1 C1QTNF6 C1orf116 C1orf50 C2 C22orf42 C2CD4A C2orf81 C3orf18 C3orf22 C5AR1 C7 C8G CA14 CABLES1 CABP1 CABP4 CABP7 CACNA1H CACNA1S CACNA2D1 CACNB1 CACNB3 CADM1 CALD1 CALR CAMK1G CAMKK1 CAMKV CAMLG CAMTA2 CANX CAPN11 CAPN13 CAPRIN2 CAPS CARD14 CARD9 CARMIL2 CARMIL3 CARNS1 CASKIN2 CASR CBARP CBFA2T3 CBLN3 CBX7 CBX8 CC2D2A CCDC159 CCDC167 CCDC181 CCDC183 CCDC33 CCDC7 CCDC78 CCDC88B CCDC90B CCDC9B CCL14 CCNI CCPG1 CCSER1 CD14 CD207 CD37 CD53 CD68 CD7 CD72 CD74 CD79A CD79B CD8B CDC14A CDC25B CDC27 CDH16 CDH18 CDH2 CDH22 CDH4 CDHR5 CDK5 CDK5R1 CDKN1C CDKN2D CDX1 CEACAM21 CEBPE CELF5 CELSR1 CEMP1 CEND1 CENPM CENPW CES3 CETN1 CFAP141 CFAP144 CFAP77 CFAP91 CFAP95 CGREF1 CHAT CHCT1 CHL1 CHPF CHRDL2 CHRM1 CHRNA4 CHRND CHST12 CHST2 CHST8 CHURC1 CIDEA CIMAP1B CIMIP2A CIROZ CKB CLCN3 CLCNKA CLDN9 CLDND2 CLEC18B CLEC4C CLEC7A CLGN CLIC6 CLINT1 CLRN2 CLTC CLTRN CMTM5 CMTR2 CNGA3 CNGB1 CNKSR1 CNN1 CNP CNRIP1 CNTFR CNTN5 COA5 COL11A2 COL13A1 COL16A1 COL1A1 COL20A1 COL23A1 COL2A1 COL5A1 COL6A2 COL7A1 COL9A3 COLEC11 COLGALT2 COMMD9 COMP COPB1 COPG1 COQ6 CORO1A COX8C COXFA4L2 CPD CPE CPEB4 CPNE6 CPSF1 CRACD CREB3 CREBL2 CRHR1 CRIP1 CRIP3 CRYBB2 CRYBB3 CRYGB CRYGN CSF1R CSF2RB CSF3 CSF3R CSHL1 CSK CST11 CST9 CSTL1 CTAG2 CTHRC1 CTNNA2 CTSS CTSW CXXC5 CYB5R1 CYBB CYGB CYP11B2 CYP26B1 CYP27A1 CYP2U1 CYP4B1 CYP4V2 CYP51A1 CYS1 CYTH4 CYYR1 DACH2 DAPL1 DBH DCBLD1 DCST1 DCST2 DCX DDN DDR1 DDX55 DECR2 DEFB116 DEFB136 DEGS1 DENND1C DENND2A DENND6B DEPP1 DGCR2 DGKB DGKD DGKZ DHDDS DHRS7 DHRS7C DHX32 DIRAS2 DISP3 DKK3 DKK4 DLGAP4 DLK1 DMBX1 DMTN DNAAF19 DNAH5 DNAJA4 DNAJB5 DNAJB8 DNAJB9 DNAJC12 DNAJC14 DOCK10 DOK2 DOLPP1 DPM2 DPP6 DPYSL2 DPYSL4 DRC3 DRD2 DST DUSP26 DXO DYNC1H1 DYNC1I1 DYNLRB2 DYSF EBF2 ECE1 ECEL1 ECRG4 ECSCR EDARADD EDEM3 EDIL3 EDN3 EEF1A2 EEF2 EEIG1 EEPD1 EFNA5 EFS EGR4 EIF1AD EIF2D EIF3A EIF3G EIF4A2 EIF4E1B ELAVL4 ELMO1 ELMO2 EMID1 EMILIN3 EMP3 ENDOD1 ENGASE ENO2 ENPP7 ENTPD3 EPB41 EPB41L1 EPDR1 EPHX1 EPHX3 EPO EPRS1 EPS8L3 EPX ERICH5 ERLEC1 ERMARD ERO1B ESPN ESR1 ETV2 EXD3 EXOC3 F7 FAAP20 FAM110D FAM117A FAM131B FAM149A FAM162A FAM167B FAM180B FAM181A FAM181B FAM187B FAM219B FAM3D FAM53B FANCF FASN FATE1 FBF1 FBN2 FBRSL1 FBXL19 FBXO16 FBXO17 FBXW9 FCHO1 FCN1 FCRLB FEM1B FES FFAR1 FFAR4 FGF17 FGF19 FGF6 FGGY FGL2 FICD FIGLA FIMP1 FKBP15 FLCN FLT3LG FLT4 FLYWCH1 FMN1 FMN2 FMNL1 FN3K FNDC3B FNDC9 FOCAD FOXA2 FOXC2 FOXN2 FOXN4 FOXO3 FOXP2 FOXP4 FPR1 FPR3 FSTL4 FTCD FUT7 FXR2 FXYD2 G6PC2 GABRA5 GAD1 GAD2 GALK2 GARIN5B GARRE1 GAS2L1 GAS2L2 GATA5 GBX2 GCDH GCNT4 GDF1 GDPD3 GEM GFPT1 GGT5 GGTLC1 GIMAP5 GIP GIT1 GJA8 GJB4 GJC2 GJD2 GLCE GLIS1 GLIS3 GLP1R GLRA1 GMIP GMPPA GNA13 GNA15 GNAS GNB3 GNG13 GNG8 GNRH2 GOLGA7B GOLGA8B GPAT4 GPM6A GPNMB GPR183 GPR68 GPRIN1 GPS2 GPSM1 GRB10 GREB1 GREM1 GRHL3 GRIA4 GRIN1 GRIN2A GRK6 GRM6 GRPEL1 GSDME GSN GSTM4 GSTM5 GTF3C1 GTPBP2 GUCY2D GZMM H1-5 H2AC20 H2AC25 H2BC26 H3C7 H4C6 HADH HAGHL HAO1 HAP1 HARS1 HAVCR2 HCK HDAC5 HDAC6 HDAC9 HERC2 HES3 HHATL HIPK1 HLA-DMA HLA-DMB HLA-DPA1 HLA-DPB1 HLA-DQB1 HLA-DRA HLA-DRB1 HLA-DRB5 HM13 HNMT HOXA3 HOXB4 HOXC12 HOXC6 HPCA HPD HPX HR HS6ST1 HSD11B1L HSD17B7 HSDL1 HSF4 HSP90AB1 HSPA13 HSPA1A HSPA1B HSPA6 HSPB6 HSPB7 HSPH1 HUS1 HYOU1 IAPP ICAM4 ICAM5 IDI2 IER3 IFI30 IFNL2 IFNL3 IFT22 IGBP1 IGDCC3 IGF1R IGF2 IGFALS IGFL2 IGLL1 IGSF1 IGSF11 IGSF21 IKBIP IL11 IL11RA IL12RB1 IL17C IL1B IL20RA IL2RB IL36A IL37 IL5RA ING2 INS INS-IGF2 INSM1 INSRR INSYN1 IP6K1 IQCF2 IQSEC1 IRF2BP2 IRS2 ISCU ISLR ISOC1 ITGA2B ITGAD ITGAE ITGAL ITGAX ITGB2 ITIH1 ITIH3 ITIH5 ITLN2 ITPR3 IZUMO4 JOSD2 JPH3 JPH4 KASH5 KATNAL1 KCNA3 KCNAB2 KCNAB3 KCNB2 KCNF1 KCNG3 KCNH1 KCNH2 KCNH3 KCNIP2 KCNJ11 KCNJ16 KCNJ4 KCNK1 KCNK16 KCNK17 KCNK4 KCNK9 KCNQ2 KCNT1 KCTD8 KDM1B KIAA0319L KIAA1614 KIF17 KIF18B KIF1A KIF21A KIF25 KIF26B KIF3C KIF5C KIRREL3 KLHDC8A KLHL1 KLHL10 KLHL17 KLHL2 KLHL29 KLHL30 KLHL34 KLHL40 KLHL42 KLK12 KLK13 KLK4 KNDC1 KRT1 KRT28 KRT33A KRT35 KRT36 KRT37 KRT79 KRT83 KRT85 KRT9 KRTAP12-3 KRTAP13-3 KRTAP19-8 KRTAP5-5 KRTAP5-6 LAG3 LAIR1 LAPTM5 LARP1 LAT LBP LCAT LCE2D LCE3C LCN1 LCN10 LCN15 LCN6 LDLRAD1 LDLRAD2 LDLRAD4 LELP1 LENG8 LGALS9 LHB LHX2 LILRA3 LILRA4 LILRB1 LILRB4 LIMD2 LIMS1 LIMS2 LINGO2 LIPT2 LLPH LMNTD1 LMNTD2 LMO2 LNPK LOXHD1 LPIN1 LRFN2 LRP1 LRRC10B LRRC43 LRRC71 LRRN2 LRRTM3 LRTM2 LSP1 LTA LTB LTC4S LTK LY6E LYNX1 LYPD2 LYZ LZTFL1 LZTS1 MAFA MAGEL2 MAGT1 MAMSTR MAN1C1 MANF MAP1A MAP1B MAP1LC3A MAP2 MAP4K1 MAP4K2 MAP7D1 MAPK15 MAPRE3 MAPT MARCHF10 MAST1 MAST4 MAU2 MBD6 MBNL1 MCC MCCD1 MCEE MCF2L2 MCOLN1 MCTP2 MDC1 MDFIC MDM2 ME1 ME3 MECP2 MED25 MEF2B MEGF9 MEIS2 MEIS3 MESD MEX3B MFAP2 MFGE8 MFSD2A MFSD2B MGAT4A MIEF2 MIOX MIS18BP1 MLEC MLLT6 MLN MLXIPL MMP2 MNMIP1 MNX1 MOGAT3 MORF4L2 MORN5 MOV10L1 MPP1 MPZ MRGPRG MRPL49 MRPS10 MSI1 MSI2 MSLN MSMO1 MSR1 MST1 MSTO1 MT1A MT3 MTDH MTHFD2 MTUS2 MUC5B MUSTN1 MXRA7 MYBPC2 MYBPC3 MYBPH MYH14 MYH6 MYH7B MYL5 MYL7 MYO1D MYO1G MYO3A MYO7B MYT1L NAALADL1 NADSYN1 NALF1 NANOS3 NAP1L5 NAPA NBEA NBPF11 NBPF9 NCKAP1L NCKAP5L NCOA2 NCOR2 NCR1 NDRG4 NEBL NECTIN3 NEFM NEXMIF NFE2L1 NFIC NHERF2 NIBAN3 NICOL1 NIN NISCH NKX2-1 NKX2-2 NKX6-1 NKX6-3 NMRK2 NOBOX NOL3 NOL8 NONO NOP53 NOS3 NOXA1 NPFF NPPA NPR2 NPTX2 NPY NR0B1 NR3C1 NR5A1 NRGN NRN1 NRN1L NSG1 NT5DC2 NTF3 NTN1 NTNG2 NTPCR NUAK1 NUDT3 NXF2 OBP2A OBP2B OCIAD2 ODAD3 OGFOD2 OLFM1 OLFM2 OLIG2 OMP OPRD1 OR4D6 OR8A1 OR9G1 OR9G9 OSBPL8 OTOF OTOL1 OTOS OTULINL OXA1L OXT P2RX6 P2RY1 P2RY6 P4HB PACSIN1 PAFAH1B1 PAFAH1B2 PALM2AKAP2 PAN2 PANK4 PAQR6 PARD3 PARP4 PARVB PATE4 PAX6 PC PCBP3 PCDH7 PCDHAC1 PCDHAC2 PCOLCE PCP2 PCSK1 PCSK9 PCYOX1 PDCD1 PDE2A PDE3A PDE4B PDE4DIP PDE6G PDIA4 PDK2 PDX1 PDZD8 PEPD PFDN5 PFKFB2 PFKFB4 PFKL PGAM2 PGLYRP3 PHACTR2 PHC2 PIAS1 PIDD1 PIGH PIH1D1 PIK3IP1 PILRB PIPOX PITPNM1 PJA2 PJVK PKD1 PKIB PKN1 PKNOX2 PKP2 PLA1A PLA2G2E PLA2G4A PLA2G4B PLA2G4E PLA2G6 PLA2G7 PLCB4 PLCH2 PLCL2 PLCXD3 PLD2 PLEKHA6 PLEKHG5 PLEKHM2 PLEKHO1 PLXNA3 PLXNB2 PLXND1 PMFBP1 PNCK PNLIPRP1 PNMA8B POU2F2 PPM1E PPM1H PPM1L PPP1CB PPP1R12C PPP1R1A PPP1R2 PPP2R2C PRB2 PRB4 PRCD PREB PRG2 PRG3 PRICKLE4 PRKACB PRKCA PRKCH PROC PROCR PRODH PROM2 PRPF18 PRPF3 PRPH PRRT2 PRRT4 PRSS21 PRSS23 PRSS27 PRSS36 PRSS50 PRSS53 PRUNE2 PSAP PSAPL1 PSCA PSD3 PSMB5 PSME3IP1 PSTPIP1 PTBP3 PTCH1 PTCH2 PTCRA PTEN PTGS2 PTOV1 PTPN23 PTPN3 PTPN4 PTPN6 PTPRK PTPRM PVALB PVRIG PYDC2 PYGO1 RAB12 RAB15 RAB2A RAB30 RAB31 RAB3GAP1 RAB3IL1 RALBP1 RALGDS RAP2A RAPH1 RARA RASA4 RASAL3 RASD1 RASGEF1B RASGRF1 RASGRF2 RASGRP2 RAVER1 RBBP8 RBCK1 RBFOX3 RBM7 RBP4 RBP5 RCBTB2 REG1B REG3A RELL1 RELT REM2 REN REPIN1 REPS1 RERE RETREG1 RFFL RFX8 RGCC RGL1 RGL2 RGPD5 RGPD6 RGPD8 RGR RGS1 RGS10 RGS11 RGS16 RGS8 RHBDL1 RHCE RHOBTB3 RHOT2 RIMKLA RIPOR3 RLN3 RMND5A RNASE13 RNF123 RNF130 RNF187 RNF2 RNF20 RNF25 RNF44 ROBO1 ROBO2 ROBO4 ROR2 RORC RPH3AL RPL3 RPL36AL RPL37A RPL7L1 RPN1 RPP38 RPS18 RPS29 RPS4X RPS6 RRAGA RRAGD RSL24D1 RSPH1 RSPH6A RTBDN RTN4RL1 RTP4 RUBCN RUNX3 RXRB RXRG S100A4 S100A9 SAA1 SACK1C SAMD11 SAMD3 SAMD7 SAR1B SAT2 SAYSD1 SCAMP2 SCARF1 SCD SCD5 SCG3 SCGB1C1 SCIMP SCN1B SCN4A SCRT2 SCT SCUBE1 SDK2 SDS SEC11C SEC22B SEC61A1 SELENOW SEMA3F SEMA3G SEMA4C SEMA4D SEMA6B SEMA6D SEPTIN1 SEPTIN5 SERHL2 SERINC1 SERPINE3 SETD1A SF3A3 SFMBT2 SFRP1 SFTPC SGF29 SGIP1 SH2D2A SH2D3C SH2D7 SHC1 SHISAL1 SHISAL2B SHROOM1 SIGLEC11 SIPA1L1 SIPA1L2 SIRAL1 SIX2 SIX3 SKIC2 SLC15A3 SLC16A3 SLC17A6 SLC17A7 SLC18A2 SLC22A13 SLC22A14 SLC22A7 SLC22A8 SLC23A3 SLC25A1 SLC25A24 SLC25A29 SLC25A34 SLC25A42 SLC26A6 SLC27A6 SLC29A2 SLC2A1 SLC2A13 SLC2A2 SLC2A4 SLC30A3 SLC30A8 SLC33A1 SLC34A1 SLC34A3 SLC35D3 SLC35F6 SLC37A2 SLC39A7 SLC45A1 SLC45A3 SLC4A11 SLC51A SLC5A4 SLC67A1 SLC6A17 SLC6A18 SLC6A6 SLC6A9 SLC7A10 SLC7A4 SLC7A5 SLC8A1 SLC9A9 SLCO2A1 SLCO3A1 SLCO5A1 SLIT1 SLIT3 SLMAP SLX1A SLX1B SMAD7 SMIM14 SMIM15 SMR3A SMTNL2 SNAPC2 SNCB SNCG SOBP SOCS2 SOCS6 SOD3 SOHLH1 SORBS3 SORL1 SPACA9 SPAG16 SPAG6 SPAG8 SPANXD SPARC SPATA13 SPATA17 SPATA18 SPATC1 SPCS3 SPDEF SPDYC SPEG SPEM1 SPEM2 SPIRE1 SPMIP8 SPOCD1 SPP1 SPRR1A SPRYD3 SPRYD7 SPTAN1 SPTB SPTLC1 SRD5A1 SREBF1 SRGN SRPK3 SSH1 SSPN SST SSTR5 ST6GAL1 ST8SIA4 STAB1 STAC2 STAM STARD5 STIM1 STK32C STPG1 STPG3 STT3A STX1A SULF1 SULF2 SUN1 SUN2 SURF2 SUSD2 SUSD4 SUSD6 SVIP SYBU SYNE2 SYNGR3 SYT13 SYT16 SYT4 SYT7 SYVN1 SZT2 TACC3 TAF15 TAF1A TAF1C TAF1D TAF6 TAF6L TAGLN3 TANGO2 TAOK3 TARM1 TBATA TBC1D14 TBC1D17 TBC1D2 TBC1D24 TBC1D4 TBC1D5 TBCC TBX2 TBX4 TCAF1 TCAF2 TCEA2 TCERG1L TCP11L2 TDRP TEF TEKT1 TEKTIP1 TEKTL1 TESK1 TEX9 TFAP2C TFCP2L1 TFEB TGFB1I1 TGFBI TGFBR3 TGM1 TGM5 TH THAP7 THBD THEMIS2 THRA TIE1 TIFAB TIMP2 TIMP4 TIPRL TK1 TKT TLE5 TLE6 TM9SF1 TMC8 TMCC2 TMCC3 TMED6 TMEM106B TMEM107 TMEM108 TMEM109 TMEM123 TMEM132A TMEM150B TMEM150C TMEM160 TMEM161A TMEM167A TMEM17 TMEM175 TMEM181 TMEM184B TMEM200A TMEM25 TMEM263 TMEM37 TMEM45A TMEM63C TMEM65 TMEM72 TMEM88 TMEM94 TMOD1 TMOD2 TMPRSS6 TMT1A TMX1 TNFAIP3 TNFRSF11A TNFRSF14 TNFRSF1B TNFRSF25 TNFRSF8 TNFSF12 TNFSF12-TNFSF13 TNIK TNIP1 TNK2 TNNC2 TNNI2 TNNI3 TNNT2 TNNT3 TNP2 TNS1 TNS2 TOM1 TOM1L1 TONSL TP53 TP53RK TPD52 TPM2 TPP1 TPPP TPPP3 TPSB2 TPSD1 TPSG1 TPT1 TRAP1 TRARG1 TREM2 TREML1 TRH TRIB3 TRIM2 TRIM37 TRIM8 TRMT11 TRMU TROAP TRPM2 TRPM3 TRPM5 TRPS1 TRPV5 TSC2 TSC22D1 TSC22D3 TSHZ1 TSHZ2 TSHZ3 TSNAXIP1 TSPAN1 TSPAN18 TSPAN9 TSPEAR TSPYL5 TSTD2 TTC16 TTC3 TTC7B TTC8 TTLL10 TTLL9 TTYH1 TUBA1A TUBA1C TUBB2A TUBB2B TUBB4B TVP23C TXLNA TXNDC15 TXNRD1 TXNRD2 TYROBP U2AF1L4 UAP1L1 UBALD1 UBC UBE2E3 UBE3C UBL3 UBTD1 UBXN1 UBXN10 UCHL1 UCMA UFSP1 ULK3 UNC13B UNC5A UNC5D UNK UPK2 UPK3B UROC1 USE1 USP51 UTP14C UTS2 VAT1 VAT1L VEGFA VEGFB VLDLR VMO1 VPS37C VPS9D1 VSIG2 VSIG4 VTI1B VWA5B1 VWDE WARS1 WASF3 WBP2 WDR45 WDR62 WDR74 WDR90 WLS WNT7B WNT9B WSCD2 XDH XPOT XPR1 XRCC1 XYLT1 YBX2 YIPF2 YPEL2 ZBTB20 ZBTB22 ZBTB4 ZC3H10 ZC3H12D ZDHHC1 ZDHHC2 ZHX3 ZIM2 ZMAT5 ZMIZ1 ZMYND10 ZMYND15 ZNF133 ZNF221 ZNF233 ZNF24 ZNF25 ZNF263 ZNF385A ZNF423 ZNF483 ZNF511 ZNF697 ZNF707 ZNF770 ZNF791 ZP1 ZP3 ZSWIM8 ZZEF1
Column: supp_gr.212720.116_Supplemental_Table_S10.xlsx-Beta_Reported_Genes-Gene_Symbol
Caption: Supplemental Material

Genes (1926): A1CF A2ML1 AASDH ABCB1 ABCC5 ABCC9 ABCF1 ABCF3 ABCG2 ABHD14A ABHD15 ABHD6 ABLIM1 ABLIM2 ABTB3 ACAA2 ACE ACMSD ACOT13 ACOT7 ACSM5 ACTR1A ACYP1 ADAM22 ADAM9 ADAMTS18 ADAMTSL2 ADCY1 ADCY2 ADCY6 ADD1 ADGRG2 ADGRG5 ADORA2A ADRB2 AFF4 AFP AGFG2 AGO3 AHNAK AIFM1 AKAP12 AKAP13 AKAP8 AKIRIN1 ALAS1 ALDH1A1 ALDH1B1 ALDH5A1 ALG8 ALKBH6 ALYREF AMBP AMELX AMOT ANAPC10 ANAPC11 ANAPC13 ANAPC7 ANGEL2 ANK2 ANKRD11 ANKRD28 ANKS1A ANKS1B ANP32B ANP32E ANXA4 ANXA6 AOPEP AP1B1 AP1G1 AP2A2 AP2M1 AP2S1 AP4E1 AP5M1 APBB1 APH1B APIP APLP1 APOA1 APOBEC3C APOC1 APOC3 APOH APOO AQP6 AREL1 ARF5 ARFGEF1 ARGLU1 ARHGAP1 ARHGAP21 ARHGDIA ARHGEF11 ARHGEF28 ARID2 ARID4B ARL17A ARL2 ARL3 ARL5B ARMCX1 ARMH3 ARMH4 ARNT2 ARPC1B ARPC4 ARRDC4 ARSG ARSK ARX ASAH1 ASB4 ASF1B ASPH ASS1 ASTN1 ASXL2 ASXL3 ATCAY ATF6 ATG10 ATP1B1 ATP2B1 ATP2B4 ATP5IF1 ATP5MC1 ATP5MC3 ATP5MF ATP8A2 ATP9B ATRAID ATXN1 ATXN10 ATXN7 ATXN7L1 AURKAIP1 AURKC AVPR1B AXIN2 B2M B3GALNT1 B3GALT2 B4GALNT3 BACC1 BAD BAHD1 BAMBI BBS5 BCAM BCAR1 BCAR3 BCL2L2-PABPN1 BCLAF3 BCO1 BCR BEND5 BEX3 BEX5 BHMT2 BICD1 BIN2 BIRC5 BIRC6 BLTP2 BMERB1 BMPR1A BNIPL BOC BPIFA2 BPNT1 BSCL2 BSG BTAF1 BTBD6 BTG1 BUB1 C12orf76 C17orf100 C1GALT1 C1GALT1C1 C1QTNF3 C1orf198 C1orf210 C1orf74 C22orf15 C2CD3 C2orf72 C4orf33 C4orf51 C5orf15 C6orf62 CA5A CA8 CABCOCO1 CABYR CACFD1 CACNA1A CACNB2 CACNG4 CADM4 CALCB CALCOCO2 CALM3 CALR3 CALY CAMK2G CAMTA1 CAPN1 CAPN3 CAPSL CAPZA1 CAPZB CASTOR2 CBFA2T2 CBLL1 CBX5 CBX6 CCDC106 CCDC122 CCDC181 CCDC184 CCDC24 CCDC86 CCDC92 CCDC97 CCL19 CCNA2 CCNK CCNL1 CCSAP CD164 CD36 CD47 CD63 CD82 CD83 CD99 CD99L2 CDC42 CDC42EP4 CDC7 CDH1 CDH10 CDH12 CDK10 CDK11B CDK12 CDK15 CDKN3 CDO1 CDYL CEACAM1 CEACAM19 CEACAM20 CELSR3 CENPQ CENPU CEP126 CEP162 CEP164 CEP43 CEP68 CEP85L CEP89 CEP97 CERCAM CERS1 CFAP251 CFAP300 CFAP418 CFAP45 CFAP90 CFI CFL1 CGRRF1 CHAC2 CHD2 CHD3 CHD4 CHEK1 CHEK2 CHERP CHGA CHGB CHI3L2 CHIC2 CHKA CHKB CHLSN CHPF2 CHRNA5 CHST7 CIAO2B CKAP2 CKAP4 CKLF CKMT2 CLCN5 CLDN20 CLDN7 CLIC1 CLK3 CLOCK CLPTM1 CLSTN2 CLU CLVS1 CMIP CMTM6 CNBD2 CNIH3 CNKSR3 CNNM1 CNNM3 CNOT2 CNOT9 CNPPD1 CNTF CNTN1 CNTN4 COA4 COG7 COL27A1 COMMD1 COMMD9 COPE COPS3 COPS7B COQ2 COTL1 COX8A COXFA4L3 CP CPLANE1 CPLX2 CPNE4 CPNE8 CPO CPQ CRABP2 CREM CRH CRIP1 CRMP1 CRY1 CRYBA2 CRYGA CRYM CSAG1 CSGALNACT1 CSNK1D CSNK1E CSRNP3 CST1 CST3 CST4 CSTPP1 CTDNEP1 CTNND1 CTNND2 CTSH CTSZ CTTNBP2 CUL7 CUX1 CYB561D2 CYB5D1 CYCS CYP4F3 CYRIB CYSTM1 CYTH1 DACH1 DAG1 DAO DAPK2 DCAF6 DCAF8 DCBLD2 DCC DCDC2B DCK DCP1A DCPH1 DCTN4 DCUN1D2 DCUN1D3 DDAH1 DDAH2 DDB1 DDC DDX52 DEFB126 DEFB134 DEMA1 DENND1A DENND4A DENND5B DEPDC5 DEPTOR DERA DGAT2 DGLUCY DHDH DHRS4L2 DHX15 DHX38 DIAPH2 DIP2C DIRAS3 DLG4 DMD DMGDH DNAAF4 DNAJA1 DNAJB5 DNAJC2 DNAJC25-GNG10 DNAJC5 DNAJC7 DNAL1 DNASE1L3 DNM1 DNMT1 DNPH1 DOCK4 DOP1B DOT1L DPP4 DPP7 DPRX DRC10 DRC12 DROSHA DSC2 DSCAM DTNB DUSP12 DUSP4 DVL3 DYNC2H1 DYNC2I2 DYNC2LI1 DYNLL2 DYNLRB1 DYNLT1 DYNLT2B DYRK1A ECH1 ECT2 EDC4 EEF1AKMT1 EFCAB11 EFCAB13 EFCAB14 EFNB3 EGFL7 EIF2B4 EIF3C EIF4A3 EIF4G1 EIF5 EIF5A ELAPOR2 ELF1 ELF2 ELL2 ELOVL5 ELOVL6 ELP5 EMB EMC10 ENAM ENOX1 ENPP1 ENSA ENTPD4 ENTPD6 ENTREP2 EOLA1 EOLA2 EP400 EPHA4 EPHB1 ERAP1 ERG28 ERGIC1 ERGIC3 ERH ERMP1 ESRRG ETF1 ETFDH ETFRF1 EVA1C EWSR1 EXOG EXOSC10 EXTL3 EZR F10 F11R FABP1 FABP5 FADS2 FAH FAM107B FAM110B FAM111A FAM120C FAM131C FAM169A FAM170A FAM184A FAM193A FAM20A FAM20C FAM216A FAM234A FAM241B FANCD2 FANCI FAP FASN FASTKD3 FBLL1 FBN1 FBRSL1 FBXL5 FBXO17 FBXO5 FBXO9 FBXW7 FCHSD2 FEV FEZ1 FGA FGB FGF12 FGF14 FGFR1 FGFR4 FGG FHIP1B FIBP FIG4 FIGNL1 FKBP2 FKBP9 FLNB FLRT3 FNBP4 FNTA FOSL2 FOXJ2 FOXK1 FOXO1 FOXP1 FRRS1L FRS2 FRY FSD1L FSTL5 FTL FTSJ3 FUCA2 FUNDC1 FUS FXYD3 FXYD5 FXYD6 FYB2 FYCO1 G6PC3 GAA GAB1 GAB2 GABBR1 GABRB3 GALNT13 GALNT8 GAPVD1 GARIN1A GATAD2A GATM GBF1 GC GCG GCH1 GCLM GCNT1 GCNT2 GCNT3 GDA GDAP1L1 GDF11 GDI1 GET1 GET3 GFOD2 GGA3 GINS2 GIPC1 GJA3 GLA GLI3 GLIPR2 GLRX GLS GLT1D1 GLYR1 GNA11 GNAI1 GNAO1 GNAZ GNB2 GNB5 GNE GNG10 GNG4 GNG5 GOLT1A GON4L GON7 GOSR1 GPATCH2L GPATCH8 GPBP1L1 GPC6 GPER1 GPHB5 GPI GPLD1 GPR119 GPR137B GPR142 GPR19 GPR3 GPRASP3 GPSM3 GPX3 GRAMD2A GRAMD4 GRHL1 GRIA3 GRIK2 GRIN3A GRINA GRM8 GSK3A GSS GSTA4 GSTA5 GSTCD GSTK1 GTF2F1 GTF2H5 GTF2I GTPBP4 GYG2 H1-1 H1-4 H2AC1 H2AC11 H2AC12 H2AC13 H2AC18 H2AC19 H2AC4 H2AC7 H2AC8 H2BC11 H2BC21 H2BC3 H2BC5 H3C2 H3C3 H3C4 H4C14 H4C16 H4C9 HACD1 HACD2 HADHB HCN3 HDAC5 HEATR3 HEATR4 HECTD2 HECW2 HELZ HENMT1 HEPACAM2 HERPUD2 HEXA HGSNAT HIF1A HIGD1A HIGD2A HIP1R HIPK2 HJURP HLA-A HLA-B HMGB3 HMGN2 HMGN3 HNF1A HNRNPA1 HNRNPCL1 HPN HPS1 HS6ST2 HSBP1 HSD17B3 HSF2 HTATSF1 HTR1F HUWE1 HYAL2 HYCC1 HYLS1 HYPK ICMT ID4 IDI1 IFI6 IFIH1 IFNGR2 IFRD1 IFT22 IFT38 IFT46 IFT74 IGFBP2 IGFBP3 IGFBP5 IGFBP7 IGFBPL1 IGFL3 IL10RA IL13RA2 IL1R1 IL22 IL2RG IL36R IL6ST ILF3 IMPA1 IMPA2 INO80D INO80E INPP5D INSR INTS2 INTS7 IP6K2 IQSEC3 IREB2 IRGQ IRX1 IRX2 ISCA1 ISYNA1 ITGA1 ITGB1 ITLN1 ITM2C ITPK1 ITPR1 ITSN2 IWS1 IZUMO2 JMJD8 JOSD1 JPT1 JRK KANK1 KANSL2 KAT6A KAT7 KBTBD3 KCNA5 KCNC2 KCND3 KCNH6 KCNIP1 KCNJ2 KCNJ3 KCNJ6 KCNK18 KCNMB2 KCNRG KCTD12 KCTD3 KCTD6 KDELR1 KDELR2 KDM2A KDM4C KDM5A KDM5C KIAA0232 KIAA1217 KIAA1328 KIAA1549L KIAA1671 KIF12 KIF13A KIF20A KIF27 KIF2C KL KLF10 KLF11 KLF12 KLHL18 KLHL22 KLHL23 KLHL3 KLHL41 KLKB1 KLRG2 KMT2A KMT2C KNSTRN KNTC1 KRT19 KRT2 KRT24 KRT34 KRT8 KRTAP13-2 KRTAP19-3 KRTAP21-2 L2HGDH LAMB1 LAMTOR4 LAPTM4B LAT2 LBH LCLAT1 LDAH LDB2 LDHA LEAP2 LEO1 LEPROTL1 LETM2 LGALS13 LGALSL LIG3 LILRA5 LIMA1 LINS1 LIPC LIPG LLGL1 LMAN2L LMCD1 LMNA LMO7 LOXL4 LPAR1 LPGAT1 LPP LRATD1 LRCH3 LRP10 LRPAP1 LRRC24 LRRC27 LRRC37A2 LRRC37A3 LRRC4 LRRC49 LRRC59 LRRTM2 LSM2 LSM4 LSR LTBP3 LY6G5C LY75 LYRM9 MAB21L4 MACROH2A2 MAD2L1 MAFF MAGED1 MAGI2 MAMLD1 MAN2A1 MANEA MAOB MAP1LC3C MAP2K6 MAP3K13 MAP3K15 MAP3K4 MAP4 MAP4K4 MAP7 MAP7D2 MAP7D3 MAPDA MAPK10 MAPK3 MAPK4 MAPK6 MARCHF4 MARCKS MASP2 MATCAP2 MATN2 MBOAT2 MBOAT4 MBOAT7 MCHR1 MCM10 MCOLN3 MCRIP1 MDH2 MDK MEAF6 MED13L MED15 MED27 MED29 METTL14 METTL21A METTL24 MFSD11 MGAM MIA2 MICOS10-NBL1 MIDEAS MIDN MILR1 MIMS2 MINK1 MISP MITD1 MKKS MLH1 MLIP MLLT11 MLXIP MMAB MMP15 MMP16 MMRN1 MOB1B MOB4 MOCS2 MOGAT2 MORN4 MPC2 MPDU1 MPHOSPH6 MPIG6B MR1 MRPL1 MRPL13 MRPL28 MRPL35 MRPL42 MRPS18A MS4A8 MSANTD1 MTA2 MTCH2 MTERF2 MTERF3 MTHFR MTM1 MTMR1 MTMR11 MTMR7 MTRR MUC13 MUCL1 MVD MYEF2 MYH10 MYH9 MYL12B MYL4 MYL6 MYO10 MYO16 MYO18A MYSM1 MZT2A N4BP2 NAA38 NAA40 NASP NAT14 NAV1 NAV3 NAXE NBEAL2 NBL1 NBPF3 NCAM1 NCAPD3 NCAPG NCAPG2 NCOA6 NCOR1 NCS1 NDRG3 NDUFA13 NDUFA3 NDUFAB1 NDUFAF3 NDUFB2 NDUFB3 NDUFC1 NDUFS3 NDUFS8 NECAB2 NECAP1 NECTIN2 NEDD4L NEDD9 NENF NEURL1B NEUROD1 NF2 NFE2L2 NFIL3 NFKB1 NFKBIZ NFU1 NIPSNAP1 NIPSNAP3A NKIRAS1 NLGN1 NLGN4Y NME4 NME5 NMT1 NOLC1 NOP16 NOVA2 NOXRED1 NPAS3 NPC1 NPDC1 NPIPB15 NPIPB7 NPNT NPSR1 NPTN NPTXR NR4A1 NRBF2 NRP1 NRSN2 NRXN1 NSG2 NSRP1 NT5C3A NT5C3B NT5DC3 NT5M NTNG1 NUCB1 NUDT10 NUDT14 NUP210 NUP210L NUP214 NUP42 NUP98 NUSAP1 OCM2 OCRL ODAD4 ODF2L OGDH OGT OPHN1 OR1B1 OR2T11 OR7C2 OR7G3 ORC1 ORC4 ORM2 OSBPL10 OSBPL6 OSBPL9 OTUD5 PAFAH1B3 PAK1 PAK3 PAK6 PALLD PAPPA2 PAQR7 PARD6A PARP9 PARVA PATL1 PBX1 PBX3 PCBD1 PCDH17 PCDH20 PCDH9 PCDHB3 PCDHB4 PCF11 PCNA PCNT PCNX1 PCNX4 PCSK2 PCSK7 PCYOX1L PDE10A PDE3B PDE4D PDE6H PDHB PDIK1L PDK3 PDK4 PDPR PDS5B PDZD2 PDZD7 PDZK1 PECR PEG10 PEX11B PGAP1 PGAP6 PGBD1 PGR PHC2 PHC3 PHF20 PI4KB PIGP PIGS PIGT PIGW PIGX PIK3C2B PIN1 PIP PIP4K2B PIP5K1A PKIA PKIG PKM PLAAT1 PLAAT3 PLAAT4 PLB1 PLCD4 PLCE1 PLCH1 PLD3 PLEKHA2 PLEKHB2 PLEKHG3 PLEKHJ1 PLEKHM1 PLIN3 PLOD3 PLPPR1 PLPPR2 PLPPR4 PLS1 PLXDC2 PLXNB1 PMPCA PNP POGLUT2 POGZ POLB POLDIP3 POLR2A POLR2I POLR2J POLR2J3 POLR2L POLR2M POLR3GL POM121C POMGNT1 POPDC1 POPDC3 POU6F2 PPIA PPIB PPIL2 PPIL6 PPP1R13B PPP1R14C PPP1R15A PPP1R21 PPP1R3B PPP1R3F PPP1R9A PPP2CA PPP2R1A PPP2R2B PPP2R5C PPP3CA PPP4R2 PPP4R4 PPP5C PPP6R1 PPP6R2 PPRC1 PPY PRAF2 PRCC PRDM2 PRDM4 PRDX3 PRKACA PRKAG2 PRKAG3 PRKAR1B PRKCE PRKCSH PRKG2 PRMT1 PROKR2 PROX1 PRPF3 PRPF40A PRPSAP2 PRR14L PRR19 PRRC2B PRRC2C PRTFDC1 PRUNE1 PRXL2C PSD4 PSG2 PSMB3 PSMB5 PSMB6 PSMB8 PSMD8 PSME3 PSME4 PSPC1 PTBP2 PTK7 PTP4A1 PTP4A3 PTPA PTPN1 PTPN13 PTPRD PTPRJ PTPRN2 PTPRT PTRH2 PTRHD1 PTS PTTG1 PUM1 PVR PXK PXN PYGB PYROXD2 QDPR QPCT QRICH1 QSOX1 R3HCC1L R3HDM1 R3HDM2 RAB11A RAB11B RAB25 RAB26 RAB27A RAB29 RAB34 RAB3A RAB3B RAB3C RAB3GAP2 RAB5C RABGAP1 RABGEF1 RABIF RABL2A RABL2B RABL6 RACGAP1 RAD1 RAD23B RAD51C RADX RAET1L RAF1 RAI2 RALGAPA2 RALGPS1 RANBP3 RAP1A RAP1GAP RAPGEF1 RAPGEF2 RAPGEF4 RASSF4 RASSF5 RAVER1 RBBP6 RBM10 RBM25 RBM26 RBM33 RBM4 RBM8A RBX1 RC3H1 RCAN2 RCN1 RDH12 REC8 REEP1 REL RETN RETREG3 REV3L RFK RFPL3 RFX6 RGL3 RGP1 RGPD5 RGS4 RGS7 RHBDD2 RHOA RIBC1 RIC3 RIIAD1 RIMBP2 RIMS2 RING1 RIPOR1 RLF RNASEH2A RNASEK RNF10 RNF128 RNF139 RNF145 RNF149 RNF150 RNF216 RNF4 RNF8 ROR1 RPAP3 RPGRIP1L RPN1 RPRD2 RPS17 RPS26 RPS6KA3 RRBP1 RREB1 RSAD2 RSRC2 RTF2 RTKN RTL5 RTN1 RUFY1 RUNDC3A RUVBL2 RYBP S100A10 S100A13 S100A6 S100B S100PBP S100Z SACK1B SAFB SAMD15 SAMD4B SAMD5 SAMD9 SAPCD1 SARNP SAT1 SBF2 SCAF11 SCAF4 SCAND1 SCCPDH SCFD2 SCG2 SCGB1A1 SCGB2A1 SCGB3A2 SCHIP1 SCMH1 SCML2 SCN3A SCN3B SCP2 SCYL1 SDC2 SDE2 SDK1 SEC14L1 SEC24D SEC31B SEC61A2 SELENOH SELENOI SELENON SELENOP SELENOT SEMA3E SEMA5A SENP5 SENP8 SEPTIN6 SEPTIN9 SERINC5 SERPINA1 SERPINA10 SERPINA11 SERPINA6 SERPINE2 SERTM1 SESN3 SETBP1 SETD2 SETMAR SEZ6 SEZ6L SEZ6L2 SF1 SF3A1 SF3B4 SFPQ SFSWAP SFXN1 SGK2 SGTA SH3BGRL SH3BP5 SH3KBP1 SH3PXD2A SH3RF1 SHISA5 SIDT1 SIDT2 SIK3 SIMC1 SIN3B SIPA1L3 SIRPD SKIL SLAMF9 SLC12A6 SLC14A2 SLC18B1 SLC22A17 SLC22A4 SLC24A1 SLC24A5 SLC25A14 SLC25A17 SLC25A20 SLC25A22 SLC25A23 SLC25A44 SLC25A51 SLC2A4RG SLC33A2 SLC35A2 SLC35A4 SLC35F4 SLC37A4 SLC38A4 SLC38A8 SLC39A1 SLC39A13 SLC39A3 SLC3A1 SLC40A1 SLC41A1 SLC41A2 SLC44A5 SLC5A1 SLC6A16 SLC6A19 SLC6A4 SLC6A8 SLC7A14 SLC7A2 SLC7A8 SLC8A2 SLC9A6 SLIRP SMAD5 SMAP2 SMARCA1 SMARCA2 SMARCA4 SMARCC2 SMC1A SMC2 SMG5 SMIM24 SMN1 SMOC1 SMYD3 SNED1 SNRNP70 SNRPB SNRPD3 SNRPG SNTA1 SNTG1 SNTG2 SORBS1 SORD SOWAHA SOX15 SOX5 SP4 SPACA7 SPAG5 SPAG9 SPART SPATA2 SPATA6L SPATA7 SPATS1 SPATS2L SPC25 SPDYE2B SPEN SPG21 SPINK4 SPINT1 SPINT2 SPOCK2 SPOCK3 SPPL3 SPRED2 SPRTN SPTBN4 SPTSSB SREBF2 SRP9 SRPK1 SRPK2 SRRM1 SRRM2 SRRT SRSF10 SRSF7 SS18L2 SSBP2 SSBP4 SSRP1 SSTR1 SSTR2 SSX2IP SSX3 ST18 ST3GAL3 ST3GAL5 ST7 STAC STAT4 STAT5B STAT6 STC2 STIP1 STK32A STK32B STK35 STMN1 STMN2 STON2 STRIP2 STXBP4 SUMF1 SUPT6H SUSD1 SV2C SYMPK SYNDIG1 SYNGR2 SYNGR4 SYNPO SYNRG SYP SYS1 SYT17 SYT5 SYTL5 SZT2 TAC1 TACC2 TAF1 TAF10 TAF1B TAPBP TAPBPL TAS2R30 TBC1D8B TBCB TCEAL2 TCEAL3 TCEAL4 TCEAL5 TCEANC TCERG1 TCF20 TCL1A TCN2 TCTA TCTN1 TDRD9 TECTB TENM4 TENT5A TET2 TEX2 TEX36 TFDP1 TGFBRAP1 TGM2 TGM4 TGOLN2 THEM5 THEM6 THOP1 THYN1 TICAM1 TIMELESS TIMM17B TIPIN TJP1 TJP2 TLCD1 TLCD3A TLE2 TLE3 TM4SF1 TM4SF4 TM9SF4 TMCO5A TMED1 TMED4 TMED8 TMEM117 TMEM14A TMEM164 TMEM176A TMEM176B TMEM205 TMEM214 TMEM236 TMEM31 TMEM38A TMEM45B TMEM51 TMEM63B TMEM86B TMEM88 TMEM9 TMOD3 TMSB10 TMSB15B TNFRSF19 TNKS TNRC6B TOP2A TOX TOX3 TP53I13 TPD52L1 TPH1 TPH2 TPK1 TPM4 TPST1 TPX2 TRAF4 TRAPPC10 TRAPPC14 TRAPPC9 TRIM26 TRIM3 TRIM33 TRIM36 TRIM55 TRIO TRIP12 TRNP1 TRPC4 TRPC4AP TRPM7 TRRAP TSGA10 TSPAN2 TSPAN3 TSPAN33 TSPAN7 TTC13 TTC19 TTC23L TTC39A TTLL13 TTLL3 TTLL5 TTN TTR TUBA4A TUBB1 TUBGCP4 TULP4 TUSC3 TXNDC11 TXNDC5 TYMS UBA6 UBALD2 UBAP1 UBAP2 UBAP2L UBB UBE2A UBE2D2 UBE2D3 UBE2G1 UBE2I UBE2N UBE2O UBE2QL1 UBE2R2 UBE2T UBN1 UBR4 UBR5 UFC1 UGT8 UIMC1 ULK4 UPB1 UPF1 UPK3BL1 UQCC1 UQCC2 UQCR10 UQCR11 UROS USB1 USF3 USH1C USP10 USP13 USP15 USP18 USP24 USP27X USP45 UTY UVRAG VAMP2 VARS1 VBP1 VCF2 VCL VEGFC VEZF1 VGF VIL1 VIM VMA21 VPREB3 VPS25 VPS28 VPS35L VPS37D VPS41 VPS45 VPS53 VRK3 VSNL1 VSTM2A VSTM2L VWA1 VWA3A VWA5A VWA5B2 WAPL WASF1 WASHC2C WDCP WDFY3 WDR20 WDR26 WDR35 WDR77 WDR82 WEE1 WFDC2 WIPF2 WNK3 WNT2B WNT4 WTAP WWC1 XAGE5 XRCC6 YEATS2 YIPF2 YJEFN3 YY1AP1 ZBED5 ZBED6 ZBTB35 ZBTB41 ZC3H11D ZC3HAV1 ZC3HAV1L ZCCHC13 ZDHHC14 ZDHHC21 ZFAND2B ZFP1 ZFP90 ZFR ZKSCAN3 ZMYM3 ZNF107 ZNF112 ZNF154 ZNF17 ZNF180 ZNF182 ZNF185 ZNF207 ZNF223 ZNF251 ZNF260 ZNF266 ZNF283 ZNF318 ZNF320 ZNF331 ZNF382 ZNF394 ZNF41 ZNF410 ZNF415 ZNF418 ZNF426 ZNF439 ZNF441 ZNF443 ZNF461 ZNF462 ZNF473 ZNF480 ZNF491 ZNF528 ZNF532 ZNF567 ZNF569 ZNF570 ZNF573 ZNF577 ZNF586 ZNF592 ZNF594 ZNF608 ZNF609 ZNF618 ZNF620 ZNF625 ZNF644 ZNF660 ZNF675 ZNF713 ZNF721 ZNF737 ZNF75A ZNF761 ZNF77 ZNF776 ZNF789 ZNF799 ZNF81 ZNF813 ZNF814 ZNF816 ZNF860 ZNF875 ZNF93 ZRANB3 ZRSR2 ZSCAN5B ZWINT ZXDC
Column: supp_gr.212720.116_Supplemental_Table_S10.xlsx-Alpha_Reported_Genes-Gene_Symbol
Caption: Supplemental Material

Genes (33): ADCY5 ADRA2A ARAP1 C2CD4B CDKAL1 CDKN2B FADS1 FOXA2 FOXN3 GCK GCKR GIPR GLIS3 GRB10 IGF1 IGF1R IGF2BP2 KANK1 KDM2B LEPR LMO1 MADD MRPL33 MTNR1B PCSK1 PDX1 PPP1R3B PRDM5 PROX1 RREB1 SLC2A2 SLC30A8 ZMAT4
Column: supp_gr.212720.116_Supplemental_Table_S12.xlsx-Fasting_Glucose_GWAS_SNPs_Used-REPORTED_GENE_S
Caption: Supplemental Material

Genes (20): ADCY5 ARAP1 CDKAL1 FADS1 FOXN3 GCKR GIPR GLIS3 GRB10 IGF1R IGF2BP2 KANK1 KDM2B MADD MRPL33 PRDM5 RREB1 SIX3 SLC2A2 ZMAT4
Column: supp_gr.212720.116_Supplemental_Table_S12.xlsx-Fasting_Glucose_GWAS_SNPs_Used-MAPPED_GENE
Caption: Supplemental Material

Genes (638): AARD ABCB11 ABHD1 ACADS ACP2 ADAM18 ADAM2 ADAMTS19 ADCY5 ADRA2A AEBP1 AGBL2 AGBL5 AGMO AHNAK AHSG AK3 AK4 AKIP1 AMBRA1 ANAPC15 ANAPC5 ANGEL2 ANXA5 APOC1 APOC2 APOC4 APOE ARAP1 ARFGAP2 ARHGAP1 ARHGEF17 ARRDC4 ARSK ASCL1 ASCL3 ASRGL1 ATG13 ATG16L2 ATRAID B3GAT3 B3GNT4 BABAM2 BBIP1 BBS5 BBS7 BCAM BCL3 BCL7A BEST1 BKGD BLOC1S3 BLOC1S5 BLVRA BMP6 BSCL2 C11orf16 C12orf42 C12orf43 C1QTNF4 C2CD4A C2CD4B C3orf70 CABP1 CAD CAGE1 CALM1 CALM3 CAMK2B CAMKK2 CAMKMT CAST CBLC CCDC121 CCDC14 CCDC61 CCDC8 CCDC86 CCM2 CCNA2 CD5 CD6 CD93 CDC37L1 CDC42SE2 CDKAL1 CDKN2A CDKN2B CDX2 CEACAM16 CEACAM19 CELF1 CENPA CENPF CEP295 CERS6 CFAP210 CFAP251 CGREF1 CHPT1 CHRM4 CHSY3 CIB4 CIMIP2C CKAP5 CKM CLASRP CLDN11 CLDN23 CLIP1 CLPB CLPTM1 COA1 COBL COQ5 CPSF7 CREB3L1 CRYGS CSKMT CST11 CST8 CST9L CSTL1 CSTPP1 CYB561A3 CYB5R2 DACT3 DAGLA DBNL DDB1 DDB2 DDC DDX56 DEFB108B DENND2B DENND5A DEUP1 DGKB DGKG DGKZ DHRS9 DIABLO DMPK DMRT1 DMRT2 DMRT3 DMRTA1 DMWD DNAJB11 DNAJC5G DNAJC6 DOCK8 DPYSL5 DRAM1 DSP DTX3L DUSP5 E2F3 EEF1E1 EEF1G EFCAB11 EHHADH EIF2B4 EIF3F EIF3H EIF4A2 EIF5A2 ELL2 EMILIN1 EML2 EML3 EML5 ERAP1 ERAP2 ERCC1 ERCC2 ERI1 ETV5 EXOSC9 EXT1 F13A1 F2 FADS1 FADS2 FADS3 FAM162A FAM168A FAM180B FAM81B FASTKD1 FASTKD4 FAT3 FBXO46 FCHSD2 FEN1 FETUB FIGNL1 FLT1 FLT3 FNBP4 FNDC4 FOLR1 FOLR2 FOLR3 FOSB FOSL2 FOXA2 FOXA3 FOXD4 FOXN3 FTH1 G6PC2 GADL1 GANAB GCK GCKR GEMIN7 GINS4 GIPR GLIS3 GLRX GNG3 GNG8 GNPTAB GOLGA7 GPAM GPAT4 GPN1 GPR150 GPR160 GPR4 GRB10 GSX1 GTF3A GTF3C2 GZF1 H2AZ2 HACD2 HARBI1 HECW1 HIF3A HINT1 HNF1A HNRNPUL2 HPD HRG HSPBAP1 ID4 IDO1 IDO2 IFNA1 IFNA10 IFNA13 IFNA14 IFNA16 IFNA17 IFNA2 IFNA21 IFNA4 IFNA5 IFNA6 IFNA7 IFNA8 IFNE IFNW1 IFT172 IGF1 IGF1R IGF2BP2 IGFL1 IGFL2 IGFL3 IGFL4 IKZF1 IL18BP IL31 INCENP INPPL1 INSL4 INSL6 INTS5 IRF2BP1 JAK1 JAK2 KALRN KANK1 KBTBD4 KCNK13 KCNK3 KDM2B KHK KLC3 KLHL41 KLHL9 KNG1 KPNA1 KRTCAP3 LACTB LAMTOR1 LBHD1 LEPR LEPROT LIPH LIX1 LMO1 LNPEP LNX2 LRP2 LRP4 LRPPRC LRRC10B LRRC28 LRRC43 LRRC51 LRRN4CL LY86 LYRM7 MAD2L1 MADD MAP3K13 MAPRE3 MARK4 MBOAT1 MCTP1 MDK MED17 MED30 MEF2A MEIOSIN MEOX2 METTL5 MFHAS1 MINAR2 MIX23 MLEC MLXIP MORN3 MPV17 MRPL33 MRPS24 MSRA MTA2 MTAP MTCH2 MTIF3 MTNR1B MTUS2 MXI1 MYBPC1 MYBPC3 MYL7 MYLK MYO1G MYPOP MYRF NACAD NANOS2 NAPB NDNF NDUFS3 NECTIN2 NKPD1 NLRP10 NOSTRIN NOVA2 NPC1L1 NR1H3 NRBP1 NRDE2 NRIP3 NUDCD3 NUMA1 NUP160 NUP37 NXF1 NXT1 OASL OGDH OLFML1 OPA3 OR10A3 OR4B1 OR4S1 OR4X1 OR5P2 OR5P3 OST4 OTOF P2RX4 P2RX7 P2RY2 P2RY6 PACSIN3 PAH PAN3 PARP14 PARP15 PARP9 PARPBP PAX1 PCSK1 PDCD4 PDE2A PDE4B PDIA5 PDX1 PGA3 PGA4 PGA5 PGAM2 PGLYRP1 PGPEP1L PHC3 PHOSPHO2 PHOX2A PLB1 PLD1 PLEKHB1 PLPP6 PMCH PNMA8A PNMA8B POLD2 POLM POLR1D POLR1G POLR2G POMP POP5 PPFIBP2 PPIA PPIG PPM1B PPM1G PPM1N PPP1CB PPP1R13L PPP1R37 PPP1R3B PPP5C PRDM5 PREB PREPL PRKCE PRKCI PRKD2 PROX1 PRPF19 PRR30 PSMC1 PSMC3 PSMD9 PTGDR2 PTGIR PTPMT1 PTPN14 PTPRJ PURB QPCTL QRFPR RAB3IL1 RAB6A RAD21 RAMP3 RAPGEF6 RAPSN RASL11A RAVER2 RBKS RBM20 RBMS3 RCL1 RELB RELT RFC4 RFESD RFX3 RHOBTB3 RHOF RIC3 RIOK1 RIOK2 RNF10 RNF121 RNF34 ROM1 ROPN1 RORA RPL21 RPL22L1 RPL27A RPS27L RPS6KC1 RREB1 RSPH6A RTN2 SAXO4 SCGB1A1 SCGB1D1 SCGB1D2 SCGB1D4 SCGB2A1 SCGB2A2 SCUBE2 SDHAF2 SEC22A SEMA5B SENP2 SETD1B SFRP1 SGIP1 SHOC2 SIX2 SIX3 SIX5 SKIC3 SKIL SLC15A3 SLC1A1 SLC2A2 SLC30A3 SLC30A8 SLC35F6 SLC36A4 SLC39A13 SLC3A1 SLC46A3 SLC49A4 SLC4A1AP SLC5A6 SLC7A14 SMC3 SMCO4 SMIM43 SMNDC1 SMYD2 SNRNP48 SNRPD2 SNX17 SOX4 SPATA31H1 SPATA6L SPATA9 SPC25 SPDYE1 SPI1 SPIC SPMIP7 SPPL3 SRBD1 SSB SSR1 SSTR4 STARD10 STK17A STK33 STK39 SUPT7L SYCP3 SYMPK SYNM SYT7 SYT9 TAF1D TAF6L TBCCD1 TCF23 TCIM TDP1 TGFBR2 THBD TKFC TLN2 TMED4 TMEM109 TMEM120B TMEM132A TMEM138 TMEM179B TMEM212 TMEM214 TMEM216 TMEM223 TMEM258 TMEM41A TMEM9B TNIK TNIP3 TNKS TOMM40 TPM1 TRA2B TRAPPC6A TRIM54 TRIM66 TRPC3 TTC23 TTC7B TTC8 TTC9C TUB TUT1 TXNDC5 UBE2D4 UBR3 UBXN1 UCN UNC119B UQCC3 URAD URGCP USP12 UTP23 VASH2 VASP VPS13C VPS33A VPS37C VPS8 VSTM5 VWC2 VWCE WASHC3 WDR5B XNDC1N YKT6 ZBTB3 ZC3H14 ZCCHC8 ZMAT4 ZMIZ2 ZNF296 ZNF408 ZNF512 ZNF513 ZNG1A ZP1 ZPBP
Column: supp_gr.212720.116_Supplemental_Table_S12.xlsx-Fasting_Glusose_Genes-Unnamed_0
Caption: Supplemental Material

Paper: PMC5287227 (part 3 of 6)
